Paper: PMC7953493
Gene lists read by software from the paper's tables and supplementary files (Rummagene). Names were converted to human gene symbols, whatever the organism studied; row order is not kept.

Column: BSR-2019-1028_supp.xlsx-Supplementary_1-Supplementary_Table_1
Caption: Supplementary Table S1  Click here for additional data file
Genes (49): SAMD11, RETREG1, IL20RB, ETV6, SP6, TMEM200B, KDM7A, RHOV, LENG9, GCNT2, UBE2R2, TTPAL, IGFBP4, SLC39A8, IFI35, CNRIP1, PSMG1, MLLT6, ARL10, CRTC2, HOMER1, DCAF4, P2RY1, SNN, KIF26A, USP18, HOXA5, SMKR1, CACNG8, PIM3, GRAMD2A, CPSF4, MARVELD1, SNRNP200, PICK1, PRPS1, CMPK1, CEP126, TSEN34, PAPPA2, TRIM56, PBXIP1, TSPAN15, RGS16, SEMA4D, TSSK6, WASF3, LGSN, OTUD7B

Column: BSR-2019-1028_supp.xlsx-Supplementary_1-Unnamed_4
Caption: Supplementary Table S1  Click here for additional data file
Genes (42): CRTC2, TENT5B, UPF3A, TSEN34, NAT14, UBE2R2, RHOV, TSPAN15, WASF3, SPATA2L, PSMG1, PIM3, BBC3, PBXIP1, SNRNP200, TTPAL, IFI35, NADK, DAPP1, SMKR1, KRT34, SPOCD1, RNF223, KIF26A, DLX2, POLD4, TSPOAP1, PPARD, ST6GALNAC1, TMEM200B, USP18, CMPK1, MYDGF, PICK1, RETREG1, DCAF4, CPSF4, SLC39A8, PRPS1, P4HA3, PROSER2, SP6

Column: bsr-40-bsr20191028.nxml--Unnamed_2
Caption: was PSMG1; it showed the most significant change and had the greatest fold decrease (**Table 1**)  Selected candidate gene targets of miR-484 in DU145 and PC-3GenePSMG1CRTC2TSPAN15UPF3ATMEM200BPBXIP1USP18FAM46BNAT14PIM3TTPALDAPP1PPARDTSEN34DLX2SNRNP200BZRAP1SPATA2L
Genes (26): PSMG1, CNRIP1, ARL10, GCNT2, SNRNP200, HOMER1, PBXIP1, USP18, SAMD11, SEMA4D, SNN, TRIM56, GRAMD2A, KDM7A, LGSN, CRTC2, TSEN34, PIM3, CEP126, TTPAL, IGFBP4, ETV6, TSPAN15, PAPPA2, RGS16, TMEM200B

Column: bsr-40-bsr20191028.nxml--Unnamed_5
Genes (18): NAT14, TSEN34, TSPOAP1, DAPP1, TSPAN15, UPF3A, DLX2, PPARD, TTPAL, PIM3, USP18, CRTC2, TENT5B, SNRNP200, PBXIP1, SPATA2L, TMEM200B, PSMG1
